Source: Rummagene, which extracts columns of genes from supplementary tables. Genes are given as human symbols even where the study used another organism, and not in the table's order.

Genes (17): GPR176, PSMD13, ST8SIA6, LIMCH1, PRCP, SLC25A21, RPL28, SORBS1, CDC50A, PPP1R1C, RHOH, KDM4C, NT5M, MOB3B, UBASH3B, RIC8A, PSMD7
Column: 12967_2022_3754_MOESM2_ESM.xlsx-Sheet2-SpliceAI_pred_SYMBOL
Caption: undertaken separately for the three measures of CIPN. Notably, the GWAS of patient-reported CIPN (EORTC-QLQ-CIPN**2**)  Additional file 2: Table S1. Annotation of SNPs using Ensembl Variant Predictor platform

Genes (25): SLITRK1, SEPTIN5, CD9, SCUBE1, CTNND2, CACNB2, ACTL7B, SUGCT, AIPL1, EPHA5, FGD4, EPHA4, XKR4, CNGB1, ZBBX, CX3CL1, ZFPM2, CALU, CLMP, TRIO, KLHL1, PITPNA, ADGRB3, TENT4A, S1PR1
Column: 12967_2022_3754_MOESM3_ESM.xlsx-Sheet2-Unnamed_0
Caption: genome-wide significance level of p < 10–5 between the polymorphism and CIPN (Additional file **3**)  Additional file 3: Table S3. Candidate SNPs derived from previously reported associations

Paper: PMC9724416
